Source: Rummagene, which extracts columns of genes from supplementary tables. Genes are given as human symbols even where the study used another organism, and not in the table's order.

Genes (17): RPS24 RPS15 RPS20 RPS23 RPS27 PSMD1 RPS16 RPS28 RPS13 RPS26 RPS25 RPS18 RPS17 RPS5 RPS19 RPS29 RPS21
Column: S2056472423000819sup001.docx-1-
Caption: click here to view supplementary material

Genes (18): RPS18 RPS20 RPS23 RPS29 FAU RPS28 RPS26 RPS5 PSMD1 RPS13 RPS25 RPS24 RPS27 RPS15 RPS17 RPS19 RPS16 RPS21
Column: S2056472423000819sup001.docx-2-
Caption: click here to view supplementary material

Genes (16): RPS26 RPS20 RPS19 RPS28 RPS5 RPS17 RPS13 RPS23 RPS24 RPS18 RPS25 RPS15 RPS27 PSMD1 RPS21 RPS16
Column: S2056472423000819sup001.docx-3-
Caption: click here to view supplementary material

Genes (19): RPS24 RPS23 RPS25 FAU RPS13 RPS20 RPS19 RPS28 RPS17 RPS21 RPS26 RPS18 RPS16 RPS27 PSMD1 RPS29 RPS15 RPS5 HTR1E
Column: S2056472423000819sup001.docx-4-
Caption: click here to view supplementary material

Paper: PMC10305038
